Paper: PMC12396517
Gene lists read by software from the paper's tables and supplementary files (Rummagene). Names were converted to human gene symbols, whatever the organism studied; row order is not kept.

Column: v1.xml-Table_1-Subunit
Genes (7): BLOC1S5, BLOC1S6, DTNBP1, BLOC1S1, BLOC1S3, BORCS5, BORCS8
